Paper: PMC2868837
Gene lists read by software from the paper's tables and supplementary files (Rummagene). Names were converted to human gene symbols, whatever the organism studied; row order is not kept.

Column: 1471-2105-11-170.nxml--Significant_GO_Nodes_at_24_Hours
Caption: included by the Human Network, not including the seed genes, are listed in Table **7**  Genes found in the Human iHOP Network using genes significant at 24 hours as seedsCCL2CSF2CSF3CXCL10CXCR4IL1aPTGS2SOD2TLR1TNF
Genes (27): AIM2, CCL5, CCNA2, CCNE2, CDC6, CHST4, E2F1, EXO1, GBP1, GBP4, IFIH1, IRF7, MCM10, MCM6, MX1, MX2, OAS1, OAS2, OAS3, PRC1, S1PR4, SPC25, SPON2, STAT1, TAP1, TXNIP, UHRF1

Column: 1471-2105-11-170.nxml--Gene
Genes (9): CCL2, CSF2, CSF3, CXCL10, CXCR4, PTGS2, SOD2, TLR1, TNF

Column: 1471-2105-11-170.nxml--SVM_Gene
Genes (15): ABCC3, CCN1, CCN2, DUSP1, EGR1, FOS, FOSB, FOXC1, HP1BP3, IER2, JUN, NFKBIE, SOCS3, SRSF5, ZFP36

Column: 1471-2105-11-170.nxml--SVM_Components_of_Significant_Genes
Genes (23): ABCC3, AHNAK, ALDH3B1, CCN1, CCN2, DUSP1, EGR1, FOS, FOSB, FOXC1, G0S2, HP1BP3, IER2, JUN, KLF6, NFKBIE, RELB, SOCS3, SRSF5, SYT12, TRAF2, TUBAL3, ZFP36
